Gene lists read by software from the paper's tables and supplementary files (Rummagene). Names were converted to human gene symbols, whatever the organism studied; row order is not kept.

Genes (23): KRT10 KRT14 KRT15 KRT16 KRT17 KRT18 KRT19 KRT20 KRT23 KRT24 KRT25 KRT26 KRT27 KRT31 KRT32 KRT34 KRT36 KRT37 KRT38 KRT39 KRT40 KRT9 ST13
Column: 40246_2021_374_MOESM1_ESM.xlsx-Sheet1-Protein_Name
Caption: is indicated by a pink line. Nodes are colored to indicate posterior probabilities: red, 80–**1**  Additional file 1. Table containing genes included in the phylogenetic tree for Type I Keratins

Genes (24): GOLIM4 KRT1 KRT3 KRT4 KRT5 KRT6A KRT6B KRT7 KRT71 KRT72 KRT73 KRT74 KRT75 KRT76 KRT77 KRT78 KRT79 KRT80 KRT81 KRT82 KRT83 KRT84 KRT85 KRT86
Column: 40246_2021_374_MOESM2_ESM.xlsx-Sheet1-Protein_Name
Caption: protein sequences from a broad representation of animal species, including human, was reconstructed. The **2**  Additional file 2. Table containing genes included in the phylogenetic tree for Type II Keratins

Paper: PMC8733776
